Paper: PMC1064872
Gene lists read by software from the paper's tables and supplementary files (Rummagene). Names were converted to human gene symbols, whatever the organism studied; row order is not kept.

Column: ar1444.nxml--Cytokine
Caption: The cytokine IL-**1**  The IL-17 superfamily: cellular sources, receptors, and major functionsIL-17IL-17BIL-17CIL-17DIL-17EIL-17FHVS13
Genes (5): IL17B, IL17C, IL17D, IL17F, IL17A
